Paper: PMC13609506
Source: Rummagene, which extracts columns of genes from supplementary tables. Genes are given as human symbols even where the study used another organism, and not in the table's order.

Column: v1.xml-Table_9-Target
Genes (10): AR, HSP90AA1, IL10, MDM2, MMP9, PPARG, PTGS2, STAT3, TLR4, TNF
